Paper: PMC10327591
Source: Rummagene, which extracts columns of genes from supplementary tables. Genes are given as human symbols even where the study used another organism, and not in the table's order.

Column: Table_2.xlsx-Table_S1-Supplementary_Table_2_The_primer_sequences_of_MRRS-constructed_genes
Caption: cells were assessed using the unpaired t test. The primer sequences were showed in **Supplementary Table 2**  Click here for additional data file
Genes (6): CD99, GALNT3, LDHA, PERP, MYLIP, ABL2

Column: fonc-13-1198746.pdf-3-MRRS-related_gene
Genes (7): MYLIP, LDHA, PERP, GALNT3, ABL2, CD99, CAMTA1
